Paper: PMC12450695
Gene lists read by software from the paper's tables and supplementary files (Rummagene). Names were converted to human gene symbols, whatever the organism studied; row order is not kept.

Column: Table1.xlsx-Sheet2-Hub_in_module_2
Genes (110): STT3B, RPL4, STXBP3, PCBP2, PNN, UQCRFS1, RPL24, DDX17, SRP14, RBM39, CYFIP1, HNRNPD, EIF3I, PSMA2, EFTUD2, PRKDC, PTBP1, RPL7, SEC22B, RPP30, RPN2, MYO1F, MATR3, COPG1, CHD4, ZMPSTE24, HCFC1, RPL12, PPP1CC, RPS12, RPL14, RARS1, EIF3L, RPL6, CCT3, RPS19, HDLBP, TCERG1, PPP2R1A, AP1B1, PSMB3, POLR2B, CS, MAT2B, RPN1, RPL10, DOCK2, USP14, MAP4, PPP2R5E, PSMC2, XRCC6, CORO1B, PABPC1, SFPQ, SNX2, PSMD12, XRCC5, SF3A1, RPS7, IARS1, HNRNPUL2, ILF3, RAB3GAP2, NUP43, YWHAE, PPCS, RPS13, CPSF6, RPSA, HNRNPK, EIF3F, MTREX, DHX9, CAT, RPL13, SAR1B, DYNC1H1, PSMD2, HNRNPR, STIP1, TUBB4B, CCT7, PSMA3, UPF2, ILF2, VPS29, SF3B1, HSPA9, TUBA1B, EIF3A, COPB1, PSMD3, ATP5F1B, PSMD11, RPS5, CAPZB, HBB, EEF2, CCT8, DDOST, PSMA6, CCDC124, ELAVL1, TUFM, SARNP, CDC73, RPL18, COPA, DARS1
